Paper: PMC9742656
Source: Rummagene, which extracts columns of genes from supplementary tables. Genes are given as human symbols even where the study used another organism, and not in the table's order.

Column: 12967_2022_3751_MOESM1_ESM.xlsx-Gene_and_Probe_Details-Gene; 12967_2022_3751_MOESM1_ESM.xlsx-Annotations-Gene; 12967_2022_3751_MOESM1_ESM.xlsx-Functional_Themes-Gene
Caption: Nanostring transcriptomic profiling was performed using the nCounter® Human Host Response (Additional file **1**)  Additional file 1: Table S1. Genes detected by the nCounter@ Human Host Response panel
Genes (767): OAZ1 SPIB PLG LILRA5 MAP2K7 TBXAS1 TANK DDIT3 TRAF2 ATG12 IL13 IL20RB RBPJ CD3E HMGB1 IL36A GAB2 RNF135 MAF PTGER4 CHUK IL18BP JAK2 FURIN CD40LG IL17RA IL1RAPL2 CBFB CASP3 BLK CD19 IKBKE CXCR4 CD59 CYSTM1 IL24 RBCK1 HLA-DPB1 IL32 HLX SERPINA1 CCRL2 WIPI1 CXCR1 XCR1 TLR5 LYN IL36B IRAK4 FCGRT TRAM1 GCA GSK3B MAFB IL15 IL1A IL2RG IKBKG MLKL NRDE2 SELL GUCY1A1 CAP1 MGAM C1QBP TIFA BNIP3 CSF1 ADORA2A IFIT3 PELI2 CTSG PRKCSH SOD2 AIF1 RIPK1 NFATC4 RACK1 CD69 ZBP1 SOCS1 SELE RAB31 EVL IL22RA2 MDFIC CCL15 ELANE IL36R TAP2 STING1 SELENOS LITAF NKG7 GLB1 CDH1 MRPS7 AKT1 EIF3F IKBKB IL17RC CYP2E1 MYD88 TYROBP PSMB10 TNFRSF18 IL2RB DNAJA2 MYC WAS CD79B STK11IP CTSS ENTPD1 IL18RAP RAC2 HERC5 CASP8 P2RX7 RGMA BDKRB2 IFNA6 VSIR ALPL TLR1 ZAP70 CCR9 IRAK3 IFI35 STAT1 ICOS PLEK CXCL8 C2 IL3RA XBP1 FAS IL17D TNFRSF4 IL1R1 TNFRSF17 SMAD3 IFNLR1 TLR8 SPI1 SP1 ICOSLG MME IRF4 TPP1 ACSL4 HLA-E BCL3 CASP4 PAK1 MAP3K8 IL31 LILRB2 CFLAR FBXO6 CXCR5 ATG4A CCL25 IFNA2 IL21 TYK2 LIF CBL IL7 FASLG TLN1 IFI27 PECAM1 IL23R IL10 THOP1 ACSL3 NOTCH1 SIGLEC5 GPX7 FOXO1 LAMP3 CD38 GATA3 CASP10 IL36RN PIK3CA CD28 AKT3 CCL23 VCAM1 PRCP NEO1 STAT3 TOLLIP NLRC4 ALPK1 IL26 TNFRSF9 PRF1 MKNK1 PRDM1 CXCL12 OAS1 IL12RB1 CUL1 IL6R NFATC1 IL17B CD27 IL5 OS9 TNFSF4 LIMK2 DNAJC10 MARCO CD3G ACVR1 IL17F CCL1 FGR PGK1 IDO1 RNF31 IL2RA AHR CX3CR1 NTNG2 SOD1 RASGRP1 EIF2AK3 MAP3K3 NAMPT LANCL1 IFNA5 MIF PTGS2 IL15RA CD44 IL37 LTC4S STT3B IFNW1 CRP LCK HAVCR2 MAP1LC3A REL SDHA KIR2DL1 IFNK ATP6AP2 LAT2 TRAF3 MAP3K5 IFIH1 C3 STRAP TNFSF10 MAVS NFKB1 SYK NAE1 CARD11 GSTM4 CD68 NDUFS8 PSEN1 IL11RA CSF2 NLRC5 RUNX3 CXCL17 ITGB7 HSP90AA1 PTPN4 CCL13 CSF2RB CSF1R JAK1 CCL5 LEF1 PLAUR CD4 RPS6KA1 CCL24 S100A12 BPI BATF CSF2RA SSR1 IFNL1 TNFRSF25 SIRPA OASL ITGAE TRIM21 PSMB9 CD80 RASGRP4 LRRK2 CCL22 IL10RA MAP2K4 DERL1 MCL1 BCR ALOX15 IL12A BCL2 ETS1 ADGRE5 F5 TRIM56 EPHX2 CCR7 TNF TXK DDOST FYN CD79A IL16 STAT6 TRIM6 LTBR TRAT1 IL1B TGFB2 TRAF6 IL17RB IRF1 IFNL4 IL13RA1 SP100 HLA-DMA PFKFB3 PDCD1 HPGD IL1RAPL1 PLAU BECN1 GNS IRF7 IL17RE SMAD4 AP1M1 DHX58 IFIT1 IL12RB2 ANPEP RPS6KB1 CD8B ATP6V1B2 IFNA8 TLR7 C5AR1 NEU1 CXCL14 RNF114 ATF4 PLEKHA1 KLRK1 JUN IFI6 CD81 GBP1 MS4A1 CRK CCL17 SLC11A1 AIM2 APP CEACAM3 TAP1 ACE APEX1 SLC2A3 NFE2L2 PIK3R3 IL17A MVP CDK4 TMEM140 IFNGR2 IL7R ALOX5 FPR1 ADAR ERN1 IL22RA1 ISG15 IFIT2 IL20 EOMES ARRB2 NRAS LTF IL27RA IL12B TBX21 KRAS LTA4H IL4 RIGI GZMH EGLN1 IFNB1 TAB2 PLIN4 ITGAM TLR3 HSP90AB1 CXCL3 RAF1 PIK3R6 LAMP1 CCL20 RPS6KA3 TIGIT CD247 KLRB1 FOS ACKR3 CCL18 HLA-A CD1E IL1R2 MTOR AP1G1 IFITM1 MX1 CXCL13 LILRA6 MAPK8 IL5RA IL10RB IL2 GNLY ATF2 MT2A IL9 IL20RA CXCR6 TNFRSF1A CCR3 LILRA3 CARD16 TNFSF9 CD274 HLA-DPA1 PSAP MS4A7 RHOG MS4A4A HDC IFITM2 ULK1 CCNC GBP2 GUSB MAPK14 TIMP2 RNASEL IFNAR2 GZMA MAPK1 CBLB ACSL1 UBA52 KIR2DL3 TBP TNFSF13B EIF2AK2 TXN RIPK2 CTSA IFI16 ITLN1 TLR6 ATM PTPRC BCL2L1 SCARB2 CCR4 CCL21 IFNG VAMP3 CSF3R LDHB BST2 GZMB SUGT1 IL18R1 ALOX5AP IRF9 TCF7 TGFBR2 CPA3 DDX5 SIGIRR KDM6B NOS2 IL27 TAB1 CXCL6 FCRL2 IRF3 PLCG1 CTSW UBE2N IL11 AKT2 CCL26 IFNAR1 FCRL4 JAK3 PPIA HMOX1 NMT1 RSAD2 SMAD5 PXN CXCL1 CD40 PDHB CD209 SH2D1A AP1S2 MAPKAPK2 CXCL10 MAPK9 NOX1 MS4A2 TRIM25 DDAH2 IL1RAP CCL16 PIK3CG HLA-DRA ACKR2 LTB IL13RA2 PDCD1LG2 CR1 FPR2 IL4R HAMP CCL28 TRIM33 HLA-DMB IL17C CTSL IL38 HCK STAT2 PTPN6 DEFA4 CD86 IL31RA STAT5A OAS3 HLA-B LCP2 DYSF PTGER2 IL34 ACKR4 HLA-DOB ATG13 SORT1 HSP90B1 RB1CC1 OSM APOBEC3G UBE2L6 NCF1 CD70 CD36 PELI1 ALAS1 CXCL5 ATP6V0D1 PLAT PRKCQ APBB1IP OAS2 STAT4 IL22 NLRP3 HLA-C PRKCD ADGRG3 CXCL9 THBS1 HPRT1 IL6 CCL7 NFKB2 NPC2 LGALS3 YWHAQ CD2 PIK3C3 PIK3CB AGT TRIM22 HCST STAT5B PSMB8 ATG3 CCL27 NFAT5 APOL6 CCL2 CASP1 TCL1A ACOX1 MAPK13 IL17RD TNFRSF10B CD14 ATG7 BDKRB1 IL1RN CD3D C5 IL9R ALOX12 CXCL16 MAP2K3 KLRD1 NCF2 ABCF1 EBI3 CCL14 DTX3L FCGR2A CTLA4 HK3 CD8A TBK1 NLRP1 CSF3 IL6ST ICAM3 HLA-DQA1 PANX1 CCR1 PARP9 SEM1 CEBPB GLA CD22 CGAS TLR4 PIK3R5 CXCR2 IL25 CD163 CALM1 MAP3K7 RAB5C VEGFA CCR2 IFI44 MAP3K1 NGLY1 IL3 HSD11B1 IL19 TXNIP MSRA MEFV NOD2 GBA1 MRC1 PIK3CD TNFSF18 CCR5 LAMP2 PLCG2 VRK3 CCL19 PNOC FCAR CREBBP NFATC3 PRKCA CXCR3 ITPR3 ULK2 ATG10 LAG3 RELA ITGAX CCL11 IL18 IL33 NT5E ITGB2 TCIRG1 IGFBP7 NCR1 FOXP3 BCL6 GUCY1B1 CD244 XAF1 CASP5 JAML PYCARD NCR3 GADD45B PIK3R4 ITK PSTPIP1 CD84 RIPK3 KLRC1 LRG1 TRIM5 KPNB1 PARP1 CXCL11 SOCS3 TGFB3 TLR9 JUNB TMPRSS2 TCN2 LAT IL21R IL36G ITGAL GK CCL8 DIABLO CTSZ LCP1 VWF GBP5 RELB PTK2B GBP4 CCR10 IL23A RAB7A NFATC2 IRAK1 TGFB1 ATF6 LCN2 SAMHD1 IFITM3 CCR6 CD6 NCF4 CX3CL1 MARCKS CXCL2 CD276 MAP2K2 HLA-DQB1 IL33R C3AR1 CCR8 TLR2

Column: 12967_2022_3751_MOESM3_ESM.xlsx-Supplemental_Table_1-gene
Caption: donor ID as a random effect. Results from these models are in Additional file **3**  Additional file 3: Table S3. Expression of each gene by CCDs at 26-89 days, 90-119 days, 120-149 days and 150-241 days
Genes (743): GBP4 VWF RAB7A IL7 NT5E WIPI1 ATG3 IL11RA FCRL4 NFAT5 KDM6B NAMPT NOX1 ACVR1 ITK CD2 IL9R TGFB1 MAP3K7 EIF2AK3 CD28 DTX3L CTSW TXN IL17C CXCL8 CXCL11 FCRL2 CASP1 CCRL2 MAP2K2 CASP4 IL15RA CD247 ALOX15 HSP90B1 TRIM33 CD3E PANX1 NFKB2 PRKCD ACSL4 ITGAE CALM1 AGT MCL1 CD38 CD14 TRAF6 TRAT1 IL13RA1 CBFB AKT1 PRCP TPP1 ACKR2 IFIT2 VRK3 SOCS1 GBP2 JAK2 IFNA2 SIGLEC5 IL17RC CD81 PIK3CG LANCL1 CD27 MAP1LC3A CX3CR1 CTLA4 CCR6 STT3B CSF2RB RNF135 DHX58 HDC IL17RB CD3D CCL28 PRF1 CD3G NCR1 CCR7 GCA CARD16 IL19 TLN1 CGAS CASP5 HERC5 DYSF IFIH1 TNFSF9 XBP1 CCL13 IL13RA2 IL1R2 FCGRT IRAK1 CCL16 GSK3B KLRB1 IFITM3 PDCD1 SMAD3 GZMB TNFRSF25 IL22 NCF1 IL23A IDO1 KLRK1 ICAM3 IL12RB2 CCL21 IFNL1 IL20RA NTNG2 RIPK3 IL6 CSF1 APOL6 TRIM25 ITGB2 CYP2E1 THOP1 CBL HMOX1 RAB31 IKBKE IFI35 HSP90AA1 KPNB1 IRF1 SOCS3 IL17RA RELA RNASEL GNLY ACSL3 CXCL16 FASLG PELI2 JUNB TAB2 LGALS3 PTGS2 IRF4 SP100 RIPK1 IL5 PIK3CD JAML PRKCA GBP5 PRKCSH STING1 MS4A2 ELANE PYCARD PIK3R6 IFNA8 CD84 JAK3 IL37 LYN SPIB IFNG UBA52 DDIT3 RPS6KA1 ALOX12 REL NLRP3 OAS1 STAT5A DDOST IL18 SPI1 LTF MVP STAT6 CTSG PELI1 ATF2 PLG IL3RA CTSL IL20 CR1 MAP3K8 TNFSF13B PSMB10 MYD88 NRAS HSP90AB1 CCL23 CD36 LILRB2 MAP2K4 CCR5 IRAK4 MS4A1 DEFA4 TRIM5 ADAR HCK RB1CC1 CD79A IL36RN PDHB TGFB2 IFIT3 KLRC1 MRC1 CASP10 TLR4 IL15 CXCR2 AP1M1 ALPK1 LCK NGLY1 PSAP LAT SELL IL18RAP PIK3CB XAF1 NLRP1 NCR3 PTK2B THBS1 PLAUR CX3CL1 TIMP2 MLKL RAF1 HSD11B1 ATG13 FAS PTGER4 TNFRSF4 NKG7 IKBKB RAC2 MARCO IL31RA ATG10 SMAD5 NFATC4 PNOC GADD45B IFNL4 MME XCR1 IL1RAP MAF SSR1 CCL2 YWHAQ C1QBP TNFRSF9 STAT1 ENTPD1 CCR8 CCL18 PARP1 IL25 IL31 CYSTM1 EOMES TLR9 MIF CCL22 S100A12 IL3 PLCG2 IFNB1 FCAR IL4R PSMB8 HMGB1 CD22 CXCR3 CXCR4 IL21 EPHX2 VAMP3 IL2RG OAS3 LILRA5 MAFB CD86 CFLAR RELB CXCL10 IL7R ERN1 CASP8 CXCR5 LITAF LAMP2 IL10RA CD69 OS9 CCL8 CARD11 CDH1 CXCL6 TCF7 BCL2 CD4 IL22RA1 IL6R CD1E IFNLR1 IL27 RSAD2 CCL26 EVL MAP3K5 MGAM CXCL12 RPS6KB1 CXCL13 FURIN GLB1 TBXAS1 TCL1A IKBKG GBA1 AKT2 VEGFA ATF6 CD19 ADGRE5 MYC AHR NFATC1 IL2RA CSF3 DDAH2 ALOX5 IFNK PLAU TRIM21 KRAS NFATC3 LTB MKNK1 CXCR6 TYK2 ZAP70 GZMA PRKCQ RASGRP1 KIR2DL1 ADGRG3 FOXP3 IL9 MAP3K1 SMAD4 PTPN6 ALPL APBB1IP ANPEP CD244 IL20RB CCL7 NDUFS8 PECAM1 ULK2 IRAK3 OSM ITPR3 MAVS CCL17 GNS PIK3CA IL16 IL1RAPL2 ACE HPGD ATM PTPN4 FOXO1 IFI16 LIF CD163 PDCD1LG2 IL17RD CD79B GPX7 TAP2 HAMP CD276 MDFIC IL36R LILRA3 TANK IRF7 VSIR PRDM1 IFNAR1 PLIN4 PSEN1 BPI FBXO6 CREBBP SYK DIABLO RGMA CXCL9 IL2 FPR2 SELENOS IL17RE PIK3R4 PFKFB3 NOS2 IL13 BCL2L1 TNFRSF17 MT2A HLX PAK1 NLRC4 MAPK1 STAT5B LAMP1 CD6 IL18R1 CCR2 LIMK2 TRAF2 PLEK PSTPIP1 CCNC SORT1 TMPRSS2 IL11 IL18BP IL27RA CCL11 CXCL17 IL12A CCL19 ITLN1 MAP3K3 P2RX7 CSF3R TLR2 CRP NCF2 GK CDK4 TCN2 TIFA MAP2K3 TCIRG1 SEM1 IFNW1 LAT2 MX1 IL38 SH2D1A NFATC2 CASP3 LTBR LCP2 LTC4S IL36A IL1B JUN IL33R RPS6KA3 CCL15 TNFSF10 LEF1 LAG3 IGFBP7 NEO1 PIK3C3 MTOR BCL6 CTSZ FOS ICOSLG FPR1 C5AR1 ACKR4 FGR TLR3 CHUK PIK3R3 TNFRSF18 ITGAX SIGIRR SOD2 TRAM1 TXNIP ICOS CD209 ETS1 RBCK1 MS4A7 IL34 TNFRSF1A TXK TRIM22 RIPK2 STAT2 STAT4 SLC11A1 F5 IL36G BECN1 IL26 ARRB2 GBP1 ULK1 ATP6AP2 CAP1 EBI3 CD40 RBPJ C5 TLR8 CSF1R ADORA2A CCL27 CCR1 SP1 GUCY1A1 LILRA6 LCP1 ITGAM IFNA5 RHOG IL32 CTSA ATF4 GLA PSMB9 OAS2 LRRK2 APOBEC3G BST2 ITGB7 NLRC5 DDX5 IL4 SLC2A3 DNAJC10 TBK1 ISG15 MSRA IL10 PARP9 CPA3 CXCR1 TLR7 UBE2N AP1G1 AIM2 TLR6 SAMHD1 NPC2 CCL5 BDKRB2 RACK1 TNFSF4 TNFRSF10B GZMH IL17F MAPK8 TRIM6 TNF TYROBP CCL20 STAT3 TRIM56 ATP6V0D1 RNF114 IL12RB1 IFNGR2 CXCL5 SOD1 IL24 PLCG1 CXCL14 ATG12 CRK SIRPA CEBPB RASGRP4 RNF31 MAPK9 IL12B NOD2 IFITM2 CCR9 IL2RB PLAT JAK1 IFI27 SCARB2 NFKB1 CD70 RIGI NEU1 IL1R1 MAPK13 CD68 CCR10 IL23R CCL24 IL5RA SERPINA1 TNFSF18 BATF IFNA6 STRAP IL1A LCN2 MS4A4A DERL1 UBE2L6 TRAF3 IRF3 MAPKAPK2 CSF2 CSF2RA CCL14 CTSS HCST GATA3 APP CD44 PIK3R5 ACKR3 CXCL2 BDKRB1 IL1RAPL1 PXN NOTCH1 GUCY1B1 IL22RA2 AP1S2 CCL1 ATP6V1B2 EGLN1 CD8A PTGER2 CBLB IL33 SELE CD8B IFI6 IFNAR2 TLR5 CCR4 PPIA IL17D CEACAM3 C3AR1 RUNX3 TBX21 LRG1 APEX1 TAB1 IFITM1 CUL1 CD59 IL21R FCGR2A IL36B NAE1 CXCL3 IL6ST GAB2 NCF4 TGFBR2 CD274 CXCL1 CCL25 NFE2L2 CD40LG FYN BLK ACSL1 LAMP3 IRF9 DNAJA2 SUGT1 CCR3 AIF1 PTPRC KLRD1 C3 IL1RN C2 IFIT1 TOLLIP EIF2AK2 TAP1 IL17A MEFV TLR1 ITGAL IL17B BNIP3 KIR2DL3 ATG7 TIGIT LTA4H BCR EIF3F MAP2K7 TGFB3 ALOX5AP RAB5C WAS PLEKHA1 IFI44 OASL IL10RB TMEM140 ATG4A VCAM1 MAPK14 CD80 GSTM4 BCL3 ACOX1 MARCKS HK3 ZBP1 HAVCR2 AKT3 LDHB
